Paper: PMC13647659
Gene lists read by software from the paper's tables and supplementary files (Rummagene). Names were converted to human gene symbols, whatever the organism studied; row order is not kept.

Column: v1.xml-Table_6-Genes
Genes (12): SLC6A3, COMT, NOS1AP, GABRA2, CYP2C19, CHRNA5, DBH, OPRM1, OPRD1, CNR1, SYT1, DRD2
